Paper: PMC7274031
Gene lists read by software from the paper's tables and supplementary files (Rummagene). Names were converted to human gene symbols, whatever the organism studied; row order is not kept.

Column: Data_Sheet_1.docx-0-Gene; Data_Sheet_1.docx-0-Orientation
Caption: synthesized by the Beijing Genomics Institute (Shenzhen, China), and the sequences are listed in **Supplementary Table 1**  Click here for additional data file
Genes (12): CCL5 GAPDH IFI16 IFIH1 IRF7 RIGI SAMHD1 STING1 TLR3 TLR7 TLR8 TLR9
